Paper: PMC12301327
Source: Rummagene, which extracts columns of genes from supplementary tables. Genes are given as human symbols even where the study used another organism, and not in the table's order.

Column: fcimb-15-1620047.nxml-Table_2-Gene
Genes (5): CCL20 GAPDH NLRP3 RELA TP53
